Paper: PMC13754783 (part 4 of 4)
Source: Rummagene, which extracts columns of genes from supplementary tables. Genes are given as human symbols even where the study used another organism, and not in the table's order.

Column: 41514_2026_388_MOESM6_ESM.xlsx-lightcoral-Unnamed_0
Genes (421): RUNX2, OPLAH, OAZ1, AK7, NTF4, APOBEC3F, NMNAT2, CHDH, DTWD2, MT-ND3, FLRT2, EPB41L3, B4GALT1, CLCN6, MFAP3L, TMEM54, CGB7, KCNK6, TRIM54, RSPH3, ALDH1A2, ANXA10, PLA2G3, BTBD9, RAMP2, RASA4, RBP1, MIA2, OSBPL9, GPR160, UBXN2B, PHYH, SYNDIG1, LMX1B, NSDHL, AOX1, APH1B, NTS, DMBT1, EIF2AK2, PLCD1, ABI3BP, IDI1, KIAA1549L, CLTCL1, CSAG1, ARMH3, PICK1, WNT1, CGB8, HMGCS1, SWT1, EXTL1, GGA2, NOS3, SERINC5, CHP1, LYRM1, HCRTR1, ATP1A1, H2AC17, TAFA5, CHRNA9, FEZF2, PCYT2, HOXA4, MUC13, GSTO2, AIF1, TMEM254, ERBB3, SGSM1, PCDH7, SPART, IGFN1, DISC1, PTPRB, RAB5B, CADPS2, YIPF2, WNT10B, NFAT5, JHY, ANK3, DYNC1I1, GALT, CIB3, PPIB, GABRA5, USP51, MT1F, PDZD7, OXTR, H3C15, EIF4B, ERG28, TOM1, RHCG, BDH1, CRADD, NR2F2, FASN, RAPGEF1, MILR1, CDKL2, RAC2, ST6GALNAC5, DMRTA1, SPG11, TMEM138, PDGFB, CDA, MC5R, MYO5C, APPBP2, ZNF185, ACSL3, INHBA, HVCN1, CCDC74A, ACTN2, SLC6A17, YIF1A, IL6R, PTRHD1, DHCR7, ACTBL2, ATXN7L1, ADCY7, TRMT1L, KCNMB4, CMTM4, APCDD1L, MSMO1, H2BC17, IQCF6, FBXO16, CFI, ADGRF4, MEDAG, ABCA13, TTC39A, CGA, DLX5, H4C2, TGM2, P3H4, SIRT5, SIGLEC15, PYCR1, REPS2, ARIH1, H2AC21, REN, DOK1, DDX60L, EPB41L4B, PLEKHG4B, HSD17B7, ZMAT4, MROH9, TMEM135, FZD3, KCNK1, CHMP2B, KANK4, ACP6, KLF8, KLHL33, ELFN2, TNFSF9, IL33, LIPA, CSGALNACT1, EIF5A2, SURF4, NEFM, SERPINH1, NUBPL, PLEKHB1, SERPINA9, FDFT1, HLA-DPA1, H4C13, GPRASP3, PCNX4, KLHL35, SLC49A3, TENM2, RNF10, H4C1, TMEM9, GRB7, STRA6, BAZ2A, FAM149A, TECR, VEPH1, LDLR, COL13A1, HOXC6, SNX1, GPI, MAP4K2, GUCY2D, CSTB, DAW1, LIPG, PORCN, VAMP3, RASIP1, CHST8, CLIC3, CFAP126, IL17D, RASD2, RASA4B, LPIN1, HECW2, RASEF, PABPC4, TRPM8, SC5D, FAM228A, PIK3CA, EPM2AIP1, PIF1, LAMB3, RAB33A, SPOCK2, RTL5, ACACA, PGAP1, RGL1, COX7A2L, EXOC6B, TM7SF2, CAMP, GH2, GPAM, ACAT1, PLCE1, SH3KBP1, LTC4S, KATNIP, EBI3, COPZ1, JAKMIP2, RPN1, DPPA4, NCAM1, IL33R, PODXL, CA12, ZFHX4, RGS17, HOGA1, SARDH, SRPRA, YIF1B, GFOD1, COLQ, GALNT10, HABP4, SMIM32, XPO7, STAP2, KCNA7, CARD11, SORCS2, SLC4A3, PTHLH, NXNL2, LUZP2, IDH1, SPINT1, TMEM190, ADCK1, KRT18, VXN, P3H1, FAT3, LCP1, BRAF, BCR, SOCS5, HLCS, MDH1, EVA1C, SLC35F3, KRT8, CRYZL2P-SEC16B, HLA-F, FCER1G, MVK, ANKRD33, WNK4, INO80D, CYP51A1, GNGT2, TMEM214, SERPINB9, DOCK11, PPP1R14A, ADGRL4, SEC16B, SPATA45, CCDC78, WASHC2C, AICDA, PML, H4C5, AADAC, MVD, CLN8, VRK3, TANGO2, LDLRAD4, TMEM53, IL1RAP, PYGB, CNIH3, ANKRD30B, SPAG9, SLC25A1, PENK, ADAMTSL1, PPARGC1B, NADK2, LBX1, HHIP, ANKRD28, SNTG2, H2AC16, TMEM120A, SLC39A10, MMAB, KIF26B, H1-3, RELN, AP2B1, NEK7, SH2D2A, ZBTB20, IBSP, HMGCR, NOG, HIBADH, SEC61A2, STYK1, CD109, SMPX, SPATC1L, OMA1, STK26, TSPYL1, CHMP4C, RBM24, SAMD15, CTHRC1, PREPL, ZNF460, DSC3, SHOX2, RENBP, HS3ST4, IL20RA, KMT2E, HOXC9, XRN1, MED29, FADS2, TLL1, NPR1, MPZL3, TENT5A, ESPNL, H2BC7, ARL4D, MAGEA12, G0S2, AHCY, PIK3R1, IFIT5, WNK1, PFKFB2, SKOR2, RBM47, UGP2, PPM1H, CAMK1G, IFNLR1, ITPKB, GREM1, TSPAN5, ADORA2B, SQLE, FDPS, ODAPH, TBX21, SCD, GOLM1, MT-ND1, SYNJ2BP-COX16, HOXC8, CLDN11, CD70, LMNTD2, KCNC4, DGLUCY, COL5A1, MAP4K3, RAET1E, MRTFB, NFIC, INSIG1, ENPEP, MTPN, TENM3, MYPN, SPP1

Column: 41514_2026_388_MOESM6_ESM.xlsx-lightgrey-Unnamed_0
Genes (172): LAMTOR5, VPS52, PPP1R10, AURKAIP1, PPP1R7, DPH1, ITPR3, AP1M2, UHMK1, ATP5MF, CGNL1, VPS33A, NDUFC1, PAOX, TANC2, SH3TC2, GGH, NAA35, GET4, DYNLRB1, ATP5PD, ME3, FPGT, CIT, SPA17, AAK1, IL17RE, CPSF2, VPS11, FARP1, CACUL1, SSH1, PLPBP, PRDM5, ARHGEF28, FRMD5, MRPL23, NUFIP2, TIMM10B, UNC45A, COX7A2, EXOC1, AIFM1, DNAJB1, APC, MFSD8, ZFYVE26, RBM14-RBM4, IFI30, PLEC, MSRA, XPNPEP3, PARVB, AIFM2, ABCB7, PCCB, ZNF268, COQ6, TRIOBP, QDPR, DNAJC19, ATPSCKMT, NOTCH2NLC, POLR1A, GCDH, SHKBP1, DENND1A, PRR11, RABL6, ELOVL6, NAV2, MRPL19, DCXR, MRGPRF, WDR7, KICS2, DPP3, AP5S1, SH3GLB2, ATP5MC2, SNTB2, PTPN14, APPL1, FIG4, GADD45GIP1, ATP5PO, TRIM44, COPS9, ACAD9, SMG1, CCSER2, FKBP15, EIF3F, NFS1, TARBP1, PUS7L, POLR3G, SMARCAL1, DUS4L, S100A10, CTC1, DUSP10, HBS1L, FES, DPH6, LARP1, ASPSCR1, ATP5PF, PRPSAP2, G3BP1, TMT1B, CDIN1, ADPRH, NPC1, COX11, PRLR, CHCHD6, UQCR10, KIFBP, SNRPD3, AVL9, HOPX, NDUFS8, HTT, EPS15L1, APRT, PHC3, NDUFB3, HEATR5A, PTTG1, GAS2L3, ARVCF, MED28, HSBP1, NSD2, TXLNA, SMC4, MYO9A, HSBP1L1, MRPL33, HSPA12A, PDP2, AFF4, ZBTB37, PEX10, SHMT1, ATP5F1A, EEF2K, HNRNPLL, FAABTP, SORD, DHRS4, AS3MT, WIPF2, ILF3, SND1, SIKE1, SMUG1, HDDC3, FHIP1A, MRPS33, BCAT2, ECT2, NHERF1, TCP11L1, TTLL5, COMTD1, COMMD9, TMEM97, KIF6, CKAP2, ABCB8

Column: 41514_2026_388_MOESM6_ESM.xlsx-maroon-Unnamed_0
Genes (278): DUSP15, GSDMB, ATP1A4, GLRX, TMEM117, OPN3, KLHL4, UBAC2, MAB21L3, MBP, SRGN, RXFP1, NUAK1, FUCA1, CCPG1, SLC27A6, CACNB4, GPC4, PLIN2, IL20RB, TIGD2, TNNT2, EMC10, TIMP1, NPIPB7, LAP3, MATN1, ITGA11, ATP1A2, EGFL7, TMEM37, UGT2B7, XPOT, LRRIQ3, LDLRAP1, THBS2, NALCN, VAMP8, NNMT, PDE1A, KCNK15, SNX10, VSIG2, PGM1, NXPH4, DPP4, PAPPA2, OTOGL, STC2, USP53, IGFBP7, TMEM237, LDLRAD2, JCHAIN, ITIH3, B4GALT2, ALDH1L2, HTR2B, GJB5, BST1, SLC1A1, RNF180, AKR1C2, KAT2B, SMCO3, COL11A1, AGA, HSPG2, UNC13A, TRIB3, DEUP1, LOXL2, DAPK1, SLC16A4, EGLN3, GABRE, CHL1, CCDC80, TSPAN4, TRH, SGCG, MAMDC2, ANKRD20A1, MKX, P2RY12, NID2, CGREF1, KCNE2, AKR1D1, DAAM1, TNP1, PCGF5, TIMP2, COL15A1, ERCC6, CEMIP, TEX9, IL10RA, STK32A, CXXC5, CTH, C3, ARSB, CD151, CHPF, RSAD2, LTBP2, KRT12, P4HA2, GLI1, NREP, MCFD2, ANKRD6, DNAJC12, MSR1, TAS2R14, DEPP1, LAMB2, SAMD3, OSBPL10, ANKRD1, RFLNA, OSTN, DEPTOR, TBC1D30, SULT1A1, HERC6, SCIN, CIBAR2, PDE1C, FGFR2, SOHLH2, OSTC, SPARC, EVI2B, SLC2A5, TMED3, CORIN, ASB5, CBS, EBF1, PIGS, DGAT2, METTL22, CMKLR2, SFRP4, DLGAP1, KCND3, FBLN2, MDGA1, CSTA, FPR3, ABLIM1, IFIT3, ANKAR, SETD7, PPIC, CLTRN, ZNF117, LIMCH1, EGFL6, PKP4, TNNC1, COL1A1, ULBP1, COL1A2, COBLL1, ADRA1B, OAS1, MMP24, SYCP2, TMEM130, KLHDC7B, TGFB2, SLC6A9, CD72, SGCA, SCART1, CDC20B, PHLDB2, MOCOS, LRMDA, EFNA1, ST6GAL1, ZDHHC17, KCTD16, TBC1D3D, RNF125, MUC19, ADAMTS12, GLIPR1L2, TUB, FAP, SULF1, CCL28, UBE2E2, PPIL6, FRAS1, FN1, ZNF57, ZNF841, HTRA1, MEGF6, THBS3, TMEM150C, UGGT2, PTX3, GSDME, FAM110C, BORCS7, COL8A1, GRAMD2B, VIPR2, NINJ2, DDIT4, TEKT3, LRRC37A, DAB2, NME5, FUT2, B4GALT4, CDC42EP3, SPINT2, JAG1, ROR1, PIP5KL1, RAB11FIP4, IQCH, CD36, IFIT2, DDIT3, KCTD19, SLIT3, ZMYND12, PDE4C, PRSS23, NUPR1, COMP, ITGB1, DEGS2, FAM151B, ANKRD55, UFC1, CCNB1IP1, P4HA1, LRATD2, TMEM45A, FSTL1, MRAP, EVI2A, GATA6, ASIC3, ERGIC3, ADAMTS2, CRISPLD1, GTF2IRD2, FKBP11, MBNL2, SEL1L2, SLC22A23, BHMT, VGLL3, THNSL2, KLHL30, CST6, ZBTB7C, TRIB2, HKDC1, TMEM200A, TCEA1, BCAN, TPD52L1, ITGBL1, GPX8, LIPH, LAMC1, ADM2, GARIN5A

Column: 41514_2026_388_MOESM6_ESM.xlsx-mistyrose-Unnamed_0
Genes (145): SPTSSA, H4C16, LBP, FXYD6-FXYD2, H2BC8, CD160, H1-4, ABL2, ZNF462, SLC19A3, CLXN, H4C3, H3C4, CCN5, TBX4, ALS2CL, IL18R1, MAP1LC3B2, PLK2, H2BC6, HOXA5, SPARCL1, HYAL1, RAI2, MYH11, PNMA2, SCHIP1, IGF1, CYYR1, EPHX2, ERICH2, H2AC8, PCSK1, ANKRD45, BCL11A, SRGAP2B, H4C12, ADAT2, H2BC9, COLEC11, PCDH15, ALDH2, VIT, H2AC20, H2AC14, H1-5, RAMP1, CEP295NL, GDF10, CD46, MOB3B, TMEM217B, H2BC26, SCYGR10, PRR9, MFNG, STPG3, LMOD3, CHN2, ECH1, NMRK1, H2BC10, WDR86, COL4A4, FNBP1L, CACNA2D3, H3C7, PRKG2, H3C2, FGD5, RERG, NRCAM, FBXO2, AKR1C1, H2AC12, H2BC18, HLA-DMB, ADA2, EDNRB, P4HA3, BTG1, CCDC158, FGF10, H3C1, TNXB, ZNF808, PLCD4, POU3F3, CLK1, CLDN7, RAB13, RSPO2, HOXA3, PARP8, GOPC, TMIE, PDGFRL, LAPTM4A, CLGN, H3C11, CPB1, ALG9, SCT, ROM1, H2AC7, MAOA, H4C6, MMD, HOXA6, HMGN3, HAND2, ADAM22, RSPH9, FXYD2, ENPP5, SEMA3E, CPM, H2BC15, TNFAIP6, CFTR, H2BC13, CDON, RUNDC3B, NOVA1, COL4A3, FAM20A, TSHZ2, GPC3, HLA-DMA, SLC2A13, PCDHGC4, EOGT, S100A9, ENPP6, TPO, GNGT1, MYOM2, LMO2, ADAMTS4, H2BC14, SNCA, ADGRG6, PPP3CA, MATN3, ADGRL3

Column: 41514_2026_388_MOESM6_ESM.xlsx-red-Unnamed_0
Genes (551): SERINC3, MINDY4B, SYNJ2BP, MISP3, FXR1, STXBP3, AIG1, HIGD1A, DUOX2, ARF4, POLR3GL, TEX14, APOH, COMMD6, AK1, PLEKHA2, PARN, PPHLN1, ETDC, ANXA1, FAM161B, SMAD5, TVP23B, FBXW11, MAVS, ABRAXAS1, ZNFX1, PIGG, MAP1LC3B, ARMCX6, SPECC1L, ALG11, MRPS21, SLC35A3, UQCRH, COMMD3, PDLIM1, POMT1, RMDN3, ROCK2, ANKRD36B, ATP5F1E, TOM1L2, MIER1, ACTR6, CCDC152, SLCO1B3, NDUFB2, CCDC90B, GYG2, COPS4, DENND3, GFM2, TMEM14A, SCRN3, PPARG, GSTT2B, MCOLN1, CCDC28A, TPRG1L, RAB5A, PCNP, UBLCP1, OCRL, SCOC, SPIN2B, ERCC6L2, UBA3, RBBP4, SESN1, DCAF6, GARIN1B, ETFA, UBC, UQCRB, COPB2, TFG, BDNF, COX6C, GRAP2, NUCB2, IFI27L1, TMEM9B, COG6, EIF3H, POT1, SLC39A2, CSNK2A1, TTC6, SLC1A6, DYNLL2, ARL1, EIF3E, SRSF5, SFMBT2, NDUFA3, NEBL, MED23, USO1, GATA5, MON2, ZNF770, MICA, ZSCAN30, APBB1, UBE2W, SLC39A5, CD59, COX6A1, FNTA, AMIGO1, ELL2, TOP2B, OAT, SNX14, PINK1, DNAJC21, DEGS1, DECR1, PDE6C, F8A3, FMO3, PRTFDC1, NHSL1, IRAK4, NF1, ZMAT2, SENP6, MOSPD2, POGZ, SREK1, PAN3, PRM1, PTPN20, CGGBP1, INSL6, ACTRT3, SLC25A12, COL19A1, DDA1, FAM120B, DPCD, ETFDH, WDFY3, IFT80, VAMP7, TXN, CCDC141, ANAPC13, EEF1A1, FBXO36, FBXL4, CD3D, SCRN1, CLIC6, FKBP1B, VTI1B, PPP2R5C, DDX42, ARHGAP12, ETAA1, LACTB2, KLHL12, FRA10AC1, A2ML1, HINT1, TATDN3, NFIA, FTO, XYLT2, DOCK7, USP8, SNX7, SDF2, SPATA24, AREL1, LNPEP, MLLT11, DDRGK1, DHRS7, AAMDC, NEMF, URI1, GHRHR, CALM3, NDUFA5, BRWD1, SEC31A, SPNS1, RAMP3, SMIM30, UTY, COX7A1, EHBP1, TAOK1, MT-ND5, PRRC2B, ABCD3, CTSZ, ZFYVE9, APBB1IP, SNAPC3, BPI, SEPTIN7, KRTAP5-6, ATP6V1F, NDUFB1, EIF1AY, TP53I3, SPPL3, ATG4A, NOMO3, YIPF6, CRYBG2, NKX6-1, BEX3, KIFAP3, PIGN, FXYD3, ZMYND8, COX14, PRKAG1, FGFRL1, COX7B, RETSAT, ARL17B, PM20D1, COX6B1, PRUNE2, KLHL20, UFM1, SLX4IP, TOPORS, RPL12, KCNB1, GOLGA5, TRPC4AP, ITGAM, MAT2B, DNAH2, TCEAL9, EXOC7, CNTNAP3B, COPB1, TSR2, TMEM167A, SMARCA5, NSF, IFI27L2, SMIM26, HMG20A, DIAPH2, XRN2, TM9SF3, ZNF622, MCCC2, TADA3, MOCS2, ACAA1, TCEAL4, PEX1, ASXL3, PKP2, CHRNA4, COX4I1, KCTD3, FAAH, ATP6V1E1, FBXO8, CCNT1, DDB1, ENPP3, RRAS, OST4, RPL4, STAG2, TSPAN19, ZDHHC3, GIGYF2, IL4, INAFM2, HACD4, ATL1, EPS15, TERF1, SLC35B3, NEK1, XPC, HECTD1, APMAP, NUB1, RAB11A, MATR3, TBC1D3F, NDUFA2, ATP5MG, VPS45, PDYN, ADI1, ZCRB1, CLNS1A, SMARCE1, GMFG, EIF2D, ARMC3, SLC9A7, CSDE1, REEP3, JAK2, SRGAP2, PTPRK, SUPT6H, ZMYM5, REXO2, SNCG, ZFR2, WASHC4, TMX3, TAX1BP1, WDR48, TIA1, CHMP5, LDHB, ZNF182, EIF3L, CAND1, NMT2, DCUN1D1, SULT6B1, CFAP263, VCPIP1, PGM5, IFT74, NAGA, DDO, GABPA, NDUFA13, GFPT1, BORCS6, COX7C, ZBP1, ATP5IF1, AP1S1, TCEAL3, STX7, STAMBP, OPTN, RPS4Y1, SAG, CNPPD1, PHF6, PXDN, MFAP1, IMPACT, VEZT, SIRT3, SEC61A1, SPRR2A, OTOS, SERPINB6, PFN2, ZFAND3, DEFB107A, RTN3, NXT2, YLPM1, NPAT, STAU2, TMOD3, RBKS, RPL41, AMOT, CBLIF, CHMP4A, PTK2, HSDL2, NIPSNAP3A, AUH, SP6, TMEM245, TPSAB1, DMRTA2, AP5Z1, OVCH2, TLX2, SYCE1, BLTP2, YTHDC2, SACM1L, GSDMC, COPS5, MORN4, FUNDC1, ZNF595, RAB12, DYNC1I2, CPSF4L, ETFRF1, PNKD, CCNDBP1, CYP3A7-CYP3A51P, SLFN12, DEFB105B, ARV1, UBL5, NHLRC3, TBL1X, NDUFS2, GNAT1, USP9Y, CCL14, PTGR2, ATF2, MIB1, ZFY, JKAMP, BRK1, GHITM, TZMP1, CLASP1, CYP3A5, COA1, SEMA3A, GPALPP1, HLTF, SRP9, ZBED5, VPS13C, TRAPPC11, LHX9, CLINT1, ZC3H7A, CYB5A, FAM219A, SLC35E1, CCDC9B, MINDY3, ARMCX2, PIGP, LARP6, RALBP1, IFT122, RAD23B, RNF7, TCF12, MT4, RAB26, CMTM5, SPANXC, PBLD, AP3B1, SYF2, SPATA7, UNC50, PEX11B, THOC2, CCBE1, ZBTB41, FAM217A, ASH1L, DDX3Y, POLI, CD4, ETFB, PRAP1, CETN3, GORASP2, TAF15, ANKRD17, TMEM167B, CASP1, TRHDE, PRMT2, SUSD1, MBIP, GPATCH8, DPYSL3, SNAP91, INS, FITM2, GPR107, RNF181, ANKFY1, DNASE1L1, H3-3A, USP9X, TSPAN31, GALNT9, ATMIN, LMBRD2, LECT2, SUCO, ATOSA, RPS27L, NDUFA1, TSNAX, SNAP23, CAVIN2, SCN9A, CEP126, GTF2H5, UBN2, RAI14, ATP5MK, MT-CO1, TPR, SLC25A20, NLGN4Y, FCGBP, MT-CYB, MT1B, UQCRQ, PARVA, KDM5D, GPBP1, TCTA, HTN3, PIN4, PAX6, CHCHD7, F8A2, GAS6, TLCD5, ZMYM4, WNT6, SLC17A5, CRYZ, USP48, WDR11, EMC7, DPY19L4, NTAN1, LY6G6D, RGN, TMEM50A, RPL3, WDR5B, DGUOK, FAM177A1, NUDT2, SMIM39, DMXL1, EIF2AK1, CD47, P2RY10, FAM174B, ALDH7A1, TOMM7, GNAQ, PFDN5, COPA

Column: 41514_2026_388_MOESM6_ESM.xlsx-rosybrown-Unnamed_0
Genes (543): DCTN1, ABCC5, RPL13, RBFOX2, VPS41, MYO18A, PPA1, COX15, RAD50, HFE, LPCAT1, LAMTOR4, YTHDF3, SP100, CYB5R1, TMEM106B, ADAM10, P2RX7, ALDH3B1, UBE4B, DGCR6L, GREB1L, AACS, PNPLA3, MR1, PRR7, OSBPL1A, COPG2, MLPH, SLC16A6, AGAP1, DBNDD1, PARP3, TTLL7, INA, GPC1, MRPL41, ZDHHC11, HMGCL, BPHL, ATP5F1D, CANT1, PLEKHM1, TECPR1, SP110, TRAK2, PNPO, ENOSF1, PRR13, ZC3HAV1, BBS10, RPRD2, SOD1, GM2A, CHPF2, ATP9A, SEL1L, AQP11, SPATA20, TTBK2, PTGER1, FBXW2, ARMCX1, PI4KA, IGF2BP2, SAMD12, LHFPL2, VAC14, NDUFB5, AP5M1, GBA1, AFF1, PABPC1, GDF5, ADD1, NUDT14, CPT2, KLHL36, RNPEPL1, HECW1, HRK, CARS2, TRIM33, RAVER2, WDSUB1, RFX5, ADAMTSL4, COMT, STXBP5, CYB5B, MTHFR, AP3M1, EFCAB14, ACAT2, NTHL1, DHX29, ANKRD34A, MAN1B1, PLEKHG4, EXOC4, SYNE3, PRKAA1, DENND4C, TMEM63A, SREBF2, MMUT, PLAAT3, NR3C2, MAP2, LDHD, B4GALT7, PEX19, IFI35, CHMP3, CAV1, DCLK1, BMP8A, RAB1B, NTPCR, HADHA, MUC20, RNASEK, SDCBP, WDR37, ANKIB1, ITGB5, PKM, TRIM34, OCLN, GMPR, DZIP3, S100A1, DNAJC10, SDHC, VPS8, CEBPZOS, NT5DC1, NEK9, ZNF618, MAF, MICU1, ACSS2, SCAMP4, NIT1, KIF1C, PAPSS1, ANKEF1, SYTL2, CCND1, PCDHA7, SHC1, ATP11B, COX5B, ECHS1, ATG7, RBPJ, ALKBH6, SPTBN1, ELOB, TUSC2, PPP2R2C, FLOT2, ZFYVE21, TRIM22, APOL3, THSD4, CTTN, TNFRSF14, ATP2A3, CLIP3, PIP4K2B, ALDH6A1, TXN2, EMC2, NPTXR, RCBTB1, TMBIM1, CDS1, GPR63, TMEM256, CUL4B, GUK1, PLPP7, CLCN3, UBXN7, EIF4A2, LYPLAL1, UFL1, UBE2L6, RABGAP1L, PI4K2A, MGARP, SKIC3, PCDHA1, MARCHF2, PCDHA4, ACOX1, PFKM, YDJC, ATPAF1, MAP9, NIPSNAP1, TMSB4X, NUDT6, SLC16A7, RAB3A, HPS1, FADS1, SAMD9L, AR, UQCRC2, NNT, TRAPPC1, ADAM8, PCDHA10, DCTN2, ANXA4, PLEKHF1, SLITRK5, CANX, H3-7, SGMS2, TSPAN17, SELENOH, ARHGEF12, CUTA, GSTK1, ERAP1, SLC2A11, DECR2, LANCL1, TMEM14C, CORO1B, ZBTB38, PGPEP1, B9D1, HSD17B14, TOLLIP, STRIP2, RTN4, ADH5, TBC1D8, CLCN7, PCDHA11, SPON2, NEU1, MROH1, VEZF1, GLMP, PYCARD, CREBL2, UBA1, NDUFA7, TTC7B, FBXO27, PTPN11, UBA52, NBEAL1, MID1, MAPRE2, FNBP1, ZDHHC7, RAB3GAP2, DCBLD2, MPV17, PIP4P2, MT-ND6, ARMC9, NRBP2, VAMP5, TCEAL1, MTMR4, MPI, SNX6, TMIGD2, TOP1, SLC2A4RG, PARP4, METRN, HSPA4L, HMOX1, SLC35F5, PRKAA2, APOBEC3C, FOXK1, CERT1, RABAC1, ZMIZ2, EFNA5, TPP1, TBC1D15, NPC2, ANXA7, GALM, SCARB1, USF2, METTL26, SLC16A13, AGPAT3, ACY1, HOXB5, TCAIM, USP33, ARHGAP1, EZH1, AP2A2, STUB1, ALDH4A1, ZCCHC14, RTN1, PCDHA12, NAA38, ABHD12, AP3S1, LY96, VPS18, CPD, PSME1, CAPNS1, ERLIN2, PKD1L2, MCTP1, MAPK8IP2, QPCTL, TMBIM6, GOLPH3L, SPATA18, PCLO, CPEB1, STIMATE, OGA, NOVA2, SMAD2, MT-ND4L, KLHDC9, FUCA2, EFR3A, EXD2, CPNE7, AGBL5, TUBA1A, MECP2, PPA2, TACC1, TPGS2, ABTB2, MAP1A, PSMD10, VAT1, UROS, CYB5R5, INTS8, ATP6V0D1, CCNG1, PPCS, FN3K, TRAPPC5, PEPD, PSORS1C1, AHNAK2, ABCB5, PSG9, ATP6V0C, PCSK9, GNPTAB, IQCE, NDUFB11, NRROS, TMEM170B, ACP3, SUMO1, BBS2, SLC22A4, EEA1, PIGB, AGL, TOB1, ACOT1, RTL8C, PCDHA3, MMP15, ITM2A, MGST3, SEMA4F, TMEM255B, MOSPD1, ATP6V0A1, CMTR1, HOXB4, KIT, SLC2A6, ZBED6, GNPDA1, TMEM25, MRPL57, TSPAN10, BHLHE41, MAN1A2, REEP2, PIGK, USP28, TMF1, JADE2, TUBA4A, ACADSB, SMIM29, LGALS3, PBX3, FLOT1, DHRS1, STIMATE-MUSTN1, HNRNPH2, HAGHL, IDE, FOCAD, MAPK3, DNAH11, YIPF1, LONP2, SLC44A2, FAH, ACOT7, MATCAP2, HPCAL1, CYLD, BAIAP2, CYFIP1, WBP2, STRADB, SCN1B, CARMIL1, FRMD3, TNFRSF1B, HOXB3, GALNT7, WASHC2A, CAMK2N1, TRIM25, ST13, PPP1R3B, FAM20B, KCNQ3, LPIN2, C5AR1, GNAI2, PLIN3, PHKB, PNMA6A, HS1BP3, BRI3, SNAI3, DCTN4, SPAG16, TRIM14, SPG21, CHIC1, PRXL2A, LSS, BCAP31, BCKDHB, ATG2B, PCDHA2, MYO6, APOL2, KIAA1217, BLVRA, PPP4R4, TNIK, NDRG3, MAP2K2, FBXL2, SNX2, FBXO31, DKK2, CDKN2A, CELF2, ATP6V1B2, MVP, SNX13, ANKRD53, LTA4H, DHCR24, PCBD1, LRRN1, HOXA7, GNA12, ENTREP3, VEGFB, ANKRD35, WASHC3, ESYT3, HTR7, STK32C, TMEM35A, NAPA, NPTX1, RRAGD, VPS35L, ITSN2, SDSL, NCDN, FBXL16, CCDC169, DTX3L, BCL2L13, MCCC1, TRAPPC9, NEK6, POFUT3, CD63, CYFIP2, FABP3, NTNG2, PCDHA6, VWA8, KIDINS220, TENM4, LGR4, MPG, KLHL9, SH3BGRL3, PPP1CB, GATD3, YME1L1, FTCDNL1, ABCG2, ZFAND6, AMZ2, SPTLC3, UCHL1, IFITM10, PCDHA5, AAAS, JOSD2, FOXRED2, TCEAL8, ETV1, PRKAR1B, RAB29, ATP6AP1, SPRN, AFF2, FADS3

Column: 41514_2026_388_MOESM7_ESM.xlsx-Sheet1-Unnamed_0
Genes (160): UCK2, IGF1, TIMM8A, ADAMTS15, PLSCR1, GLIS3, KPNA2, THBS2, CLCF1, PAMR1, GNPNAT1, IER3, RRS1, ISG15, MLF1, CCND2, UGCG, RPS6KA3, ICAM1, ENTPD1, CCND1, VEGFA, PER3, HGF, NAF1, PFKFB3, ANGPTL2, GADD45A, RDH10, FNDC1, CXCL8, SH3PXD2A, TMEM176B, BAZ1A, EXOSC4, UAP1, KLF10, CDKN1A, FGF7, EGLN1, PXDC1, OSMR, MAPKAPK2, PER2, BDKRB2, DDX21, SULF1, ITIH5, COL8A1, ZC3H12A, SEH1L, AMD1, COL14A1, IL6, KLF4, TOP1, RCAN1, PDE4B, CXCL3, CSRNP1, GEM, COMP, ARID5A, HIVEP2, CXCL2, BDKRB1, TFPI2, TP53INP2, OTUD4, CPZ, CHD1, RGS2, CYP1B1, SLC7A5, CXCL1, SOD2, ELK3, CCDC71L, LMNA, ERF, PDE4D, BCL3, TNC, PLEKHA4, NOLC1, TRIB1, PTGFRN, THBS3, NOP2, PTP4A1, PIM1, GFPT2, RRP12, FRMD6, MYC, IFITM1, UBE2S, MARCKSL1, THBS1, IL1R1, MFHAS1, IFI16, SLC19A2, SDC3, NR4A2, NR4A3, IFI27, TNFRSF12A, ANK2, PPRC1, CCL2, HNRNPAB, KLF9, TNFRSF10B, MEDAG, NIP7, ETS1, EGR3, TNFAIP6, FOSB, HRH1, MXRA5, CKS2, PAK1IP1, SERPINE2, SLFN11, PLK3, PIEZO2, ARPC5L, ACSL4, ROBO2, SERTAD1, CHSY1, CSGALNACT2, PTX3, TRAF4, TMEM176A, HEG1, FOSL1, SGK1, RUNX1, CDK17, NOP16, IGFBP4, BST2, HOMER1, NABP1, PLK2, NAMPT, FLNC, TSHZ2, REL, TUBA1C, ATXN1, SPSB1, GPRC5A, LITAF, ERRFI1, IFI6, PTGS2
